Paper: PMC10527361
Source: Rummagene, which extracts columns of genes from supplementary tables. Genes are given as human symbols even where the study used another organism, and not in the table's order.

Column: cancers-15-04477.nxml--Unnamed_2
Caption: was analyzed in both normal and malignant thyroid (www.proteinatlas.org (accessed on 19 January 2023)) (**Table 1**)  Kinases, differentially active in benign vs. malignant tumors, ranked by kinase score after upstream kinase analysis. The presence of RNA and protein in normal and tumor thyroid tissues and the quality assessment of protein presence as checked from Protein Atlas (www.proteinatlas.org (accessed on 19 January 2023)). Kinases are indicated by their UniProt names and IDGene NameRPS6KA3RPS6KA5PRKCEPRKACAPIM1SGK2NPR1RPS6KB2PRKCGPIM3PRKXAURKAPIM2RPS6KA4/RSKBCHEK2GSK3BPRKCQPRKD1PRKCDPKB (alpha)PKB (beta)CDKL5GSK3AAURKBRPS6KB1RPS6KL1TBK1PRKCAPRKCBCAMK4PRKYPRKCZCOQ8APRKG1PKN1PRKCHFRAPRPS6KA1RPS6KA2ALPK3
Genes (36): AURKA RPS6KL1 RPS6KB1 PRKCB RPS6KA1 CHEK2 RPS6KA5 PRKCG PRKCH PIM2 PRKACA PRKCD PIM3 PRKCZ PRKCA PRKD1 RPS6KB2 AURKB MTOR PIM1 RPS6KA3 GSK3A ALPK3 CAMK4 GSK3B TBK1 NPR1 RPS6KA2 PRKCE PKN1 PRKX SGK2 COQ8A PRKCQ CDKL5 PRKG1
